Paper: PMC7374965
Gene lists read by software from the paper's tables and supplementary files (Rummagene). Names were converted to human gene symbols, whatever the organism studied; row order is not kept.

Column: 13048_2020_Article_680.nxml--Gene
Caption: In total, 59 DEGs (**2**)  59 DEGs, either up- or down-regulation in SCA, screened between SBOT tissues and SCA tissues from GSE36668, GSE27651 and GSE12471Up-regulated genesPRAMEMALTPX2PTH2RRAD51AP1KIF20ACRABP2BUB1BPRC1CDC20COL11A1TTKKPNA2CXCL10EGFL6TOP2APCP4ZWINTPBKUBE2CCENPFRACGAP1NDC80NUSAP1KIF11EZH2Down-regulated genesPAEPCLDN10DLK1TPPP3SERPINA5ALPPAGR2C7TSPAN8TFF3CRISP3TTYH1NDPRRADCDKN1ASTARIL20RANME5CFHDNALI1CHL1IGFBP4C6PGRLCN2DUSP4CHN2HOXB6ANXA8L1CFAP45ID1PLPP2TACC1
Genes (59): PBK CDC20 LCN2 CLDN10 CHN2 TPX2 ZWINT RRAD CRABP2 DLK1 IL20RA EGFL6 CFH PLPP2 KIF11 NDP TTYH1 AGR2 TOP2A TACC1 KPNA2 EZH2 CHL1 IGFBP4 ALPP PCP4 PRAME RACGAP1 ANXA8L1 TSPAN8 UBE2C TPPP3 DNALI1 C6 KIF20A CFAP45 DUSP4 PRC1 NME5 MAL TFF3 CXCL10 STAR CDKN1A CENPF CRISP3 RAD51AP1 SERPINA5 C7 PAEP NUSAP1 PGR ID1 PTH2R TTK COL11A1 HOXB6 NDC80 BUB1B
